Paper: PMC7728468
Source: Rummagene, which extracts columns of genes from supplementary tables. Genes are given as human symbols even where the study used another organism, and not in the table's order.

Column: CRII2020-6694957.nxml--Cytokine
Caption: cases, are presented in Table 1. Data from immunological tests are shown in Tables 2–**4**  Serum levels of cytokines investigated in Patients 1 and 2At the time of diagnosis, without prophylactic treatmentIFN-gammaIL-12p70IL-13IL1betaIL-2IL-4IL-5IL-6TNF-alphaGM-CSFIL-18
Genes (9): IFNG IL13 IL18 IL1B IL2 IL4 IL5 IL6 TNF
